Source: Rummagene, which extracts columns of genes from supplementary tables. Genes are given as human symbols even where the study used another organism, and not in the table's order.

Genes (538): PLEK P4HB ITLN2 SERPINA3 PTRH1 COTL1 MUC2 HSPA8 CDT1 SEC61A1 RGS5 MYBPC1 CEBPD HEXB ATP5PB SYNCRIP ALOX5 LRG1 HOXC13 C6orf120 ZBED5 PRPF31 DNAJC3 BTD APOA4 SNUPN PDCD11 C6orf58 PPARD NDEL1 LDLRAP1 SCRT2 HIP1R GALK1 SBNO1 IFITM3 MED4 TNFRSF11A UBE4B TNNT3 CYLD F13B HAUS7 SAA2 NR2F2 IRF8 TMBIM6 CIRBP HSP90AB1 C2 DDX24 FBXO11 LTF P2RY8 TIAL1 LINGO3 CST1 ITGAM C1QL4 COL2A1 EPS8L1 PRL STARD10 TMEM138 USP47 IGFN1 GINS3 GPX2 CD53 GLUL COPB1 HS3ST1 DDHD2 OAT PPAN MPST C9orf72 PAIP2B MT-CO1 C11orf87 ANXA9 LEP MGA F3 HNRNPUL1 FCGR1A THUMPD3 ZNF239 EFHD2 LRRC40 G6PD PA2G4 CDKN3 RCHY1 MCL1 TXNL4B SOCS2 TSHB C5orf15 ITM2B MPZL3 IP6K2 PAXIP1 CD55 NMT1 TTK ACTR3 FGF2 ZNRD2 MYC TRIM63 IL1RAPL1 COL1A1 COL1A2 BUB1 TMEM183A OCLN GTF2B C4B LIPH MAP2K4 ZMYM3 CFB CNP NFKBIA KRT16 EIF3CL TOP1 METTL6 ARL8A VSTM4 APOH PCK1 EEF1A1 AKIRIN2 KRAS HPR TRIM35 VCP CDC73 ACTC1 GOLGA6L1 ATP6V0A1 VPS4B DCUN1D1 PREP RBM28 TF TPM3 STXBP3 GGA3 ELAC1 RNF10 CCL19 ATP1A1 PSAP MMD AGPAT4 PPP4R3B F2 MMP3 CDC42 ZFP36L1 DPAGT1 MMP13 SNRPA CCL4L2 DNTTIP2 RPLP1 ZNF436 RBBP4 TMEM35A ACTA2 XPNPEP1 DAP3 IFT43 GTF2IRD2B TAMM41 TAPBPL DBT PYM1 FDPS LGALS9B DNPEP CP SLC35A3 GATAD1 HELLS GINS1 KMO GPN1 DPEP2 CHST14 HVCN1 PPP4C TUBB PTPN7 AGT ECT2 GON4L COIL TRIM16 ARFRP1 SDS CH25H IL2RG CD276 AP2S1 CMKLR1 LSM14A ESF1 GTPBP8 TRNAU1AP UBB TNXB TLN2 NUCB2 TJP2 HPX BSDC1 AP1M2 DGAT1 HOXD10 TLR7 SPON2 PLK4 EEF2 SNRPN MISP NDUFAF5 MR1 HUS1 HNRNPL HSPA5 TXNIP DHCR24 MX1 HLA-C IFIT5 EIF4A1 ZFAND5 TRIM25 FGB NOX1 SELENBP1 SERPINE2 ACOT7 PPP3R1 RTL1 MTFMT MPDU1 CALR SPAG16 UBE2E1 PENK MMP9 TRMT44 ZNF184 FOXA2 TRIOBP SERBP1 EVA1C PAICS ATP1B1 PKM GRHL1 PIM3 LYSET SQSTM1 SUPT3H PDIA4 SPI1 HSD17B4 TOB1 SEL1L SLC44A4 WDR82 SRSF1 CFP HNRNPAB PPA1 ALCAM DUS2 EIF3B ARPC5L PCGF1 GEMIN8 MYOM2 DDX21 SLC25A18 KLHL29 CSDE1 LYZ ETS2 SH3GL2 NPR1 MFAP3L ADGRL2 IFI44L GATD3 UGT2A2 ACOT4 VDR ZHX1 SERPINA7 GPX4 ZFAND4 RSAD2 SPTBN1 SGTA SERINC1 PRPSAP1 PGM2 SLC6A8 RETREG2 SIKE1 ASTL ATP1B3 PLGRKT PDHA1 STAT1 TNIP1 MIMS1 C9 KRTCAP3 TUBA4A IL7R CFD CDO1 SLC35E3 TARDBP TUBG1 MTAP SGK2 APOA1 BCKDK RBM24 DDX5 ATP2A1 AMN GNB1 KRTAP10-3 GJA3 C1GALT1C1 ACTR2 TSC22D1 GMCL1 SCN4A SYT9 METTL13 KIFBP RUSF1 PDIA3 HNRNPA0 RPL26 PDK2 CDA VPS72 FGG CCT7 CD209 FAM174C HNRNPH1 NPTN ORC4 SLC31A1 PCF11 EHD3 SDC4 ZFP2 UHRF1 NT5C1A STAR CAMP CRP POGLUT2 IER5L ORC3 CD83 TUBA1A PIM1 KIF1B RIOK1 SOD2 QPCT CLPTM1L CDC23 STX2 CBR1 HSPA9 MYH6 SAP30BP FUBP1 CSF2RB HP PEBP1 SLC37A3 SCAND3 ESS2 EIF2B3 PITPNA BRWD1 RPAP3 GCSH SIGLEC6 GPATCH3 SPNS1 PSMD13 BCL11B TBL3 MOG C6 CLPX TLK1 CLEC17A STEAP4 MEPCE HAL CFH NIPSNAP1 C7 ARID4A MCFD2 IDH1 SETD6 CXCL2 SOCS3 HSP90B1 NFIA HMGB3 STAT5B IL1B PDIA6 DUS3L PABPC1 IFITM5 CFHR1 CRYGB PI4KB HMG20A PGLYRP2 MYH13 PORCN MYH11 LCMT1 KIF4B MAN2B1 C1QL2 GABARAP NUP85 ACE SCFD2 COMTD1 AHCYL2 APOB DES ANGPT2 RACK1 B3GNT9 CLEC4E JUNB UBXN6 LECT2 CTNNB1 PSMA6 CCL20 GSN COL12A1 SLC30A7 CLIC2 POLR2A FBXW11 MFAP4 RERE CTDSPL2 RAB1A ZKSCAN4 MTMR14 COPB2 GNB5 CCDC77 PLAC8L1 CAND1 HSPA1A COLEC12 HES5 TTN KICS2 EPDR1 TM2D3 NDUFA8 SARNP CYBA PLIN2 FOXN2 MANF PRKCSH DNMT1 EIF2B4 NHERF1 BCDIN3D CEBPB UBAP1 PID1 SEC22A RNF151 MYCL HAMP ITGB1 HDDC2 NDUFS7 PGBD4 PSG8 C3 SLC39A1 INSIG2 PSEN2 LMO4 MSMB DRC4 RALB CTNNBIP1 CHORDC1 IL1R2 CASR BMI1 MYOT PPP2R1A MTOR HERC5 CNFN CHRAC1 ENTPD6 SRSF11 PLAA HTATIP2 DNAJB14 MIS12
Column: srep15458-s3.xls-3wFF_stage_-_Bact_vs_Control-Unnamed_15
Caption: Supplementary Information

Genes (40): MMP3 SAT1 CXCL2 IFITM5 HAMP C3 PPP2R1B H3-3A RPL26 HNRNPA0 NFKBIA PRF1 TXN USP40 CTSS SLC39A1 USP18 TRIM16 MFAP4 RAB2A IRF1 LYZ NR2F2 C6 YPEL5 NFE2L1 CLEC4E C1QL2 MCM3 GSTP1 SNRPC ATP7A TACSTD2 CCDC141 CRYGB JUNB TSPAN8 LECT2 VDAC2 SAA2
Column: srep15458-s2.xls-Egg_stage_-_VHSV_vs_Control-Unnamed_6; srep15458-s2.xls-Egg_stage_-_VHSV_vs_Control-Unnamed_7
Caption: Supplementary Information

Genes (49): HNRNPA0 MCAT ATP7A HAMP TRIM16 NFE2L1 CXCL2 VDAC2 CEBPB CCDC141 C7 C3 MFAP4 PPP2R1B LYZ CAMP RPL26 SNRPC MMP9 PRF1 NFKBIA RAB2A C6 LECT2 IRF1 GSTP1 CRYGB YPEL5 CTSS IFITM5 COLEC12 HELZ2 TACSTD2 USP40 MCM3 H3-3A CHAC1 SLC39A1 CD209 C1QL2 JUNB MMP3 TXN USP18 TSPAN8 NR2F2 SAT1 SAA2 CLEC4E
Column: srep15458-s2.xls-Egg_stage_-_VHSV_vs_Control-Unnamed_15
Caption: Supplementary Information

Genes (52): DEPDC7 CCL19 ETV6 IL17RA PRF1 DDIT4L TXN SLC39A1 CH25H IFIT5 NMI UTP25 SDS STAT1 GCLC IFIH1 SOCS3 USP18 TRIM16 IFITM5 RTP3 CMPK2 RTL1 IRF3 CXCL2 ITGB1 MALT1 B3GNT9 C1QL2 TRIM25 TNXB IL2RG JUNB CLEC4E HERC4 SAA2 IL1B NOS2 PLIN2 TKTL2 ZC3H12C MDH1 IRF1 NFKBIA C6 HAMP GATD3 IRF8 ODC1 PCF11 TSPAN1 CD9
Column: srep15458-s2.xls-Hatch_stage_-_VHSV_vs_Control-Unnamed_6
Caption: Supplementary Information

Genes (53): SDS MDH1 IRF1 IRF8 HERC4 IL1B RTL1 ITGB1 IL2RG PCF11 SAA2 GATD3 CXCL2 USP18 JUNB TNXB DEPDC7 PRF1 TRIM16 CCL19 HAMP DDIT4L ZC3H12C IFIT5 TSPAN1 NFKBIA UTP25 IFITM5 CMPK2 C6 TNF TKTL2 SLC39A1 MALT1 C1QL2 B3GNT9 TRIM25 TXN STAT1 NOS2 RTP3 SOCS3 ODC1 IL17RA IRF3 NMI PLIN2 ETV6 CD9 CLEC4E CH25H GCLC IFIH1
Column: srep15458-s2.xls-Hatch_stage_-_VHSV_vs_Control-Unnamed_7
Caption: Supplementary Information

Genes (69): TKTL2 HERC4 PLIN2 SOCS3 C7 CSF2RB DEPDC7 SLC39A1 PRDX1 ITGB1 UTP25 C1QL2 USP18 TNXB TRIM25 GCLC CXCL2 IL17RA B3GNT9 MALT1 MMP9 TRIM16 IL1B CLEC4E ITLN2 GATD3 COLEC12 C6 ETV6 PRF1 MDH1 CD9 CAMP IL2RG SAA2 JUNB CH25H TNF PCF11 STAT1 SDC4 IRF1 DDIT4L NMI SDS RTL1 MMP13 IRF8 ODC1 CCL19 IFITM5 CEBPB NFKBIA HAMP ZC3H12C IFIT5 CHAC1 RTP3 CD209 PML IRF3 TXN DMBT1 NOS2 CDAN1 PARP14 IFIH1 TSPAN1 CMPK2
Column: srep15458-s2.xls-Hatch_stage_-_VHSV_vs_Control-Unnamed_15
Caption: Supplementary Information

Genes (223): HSPA8 MAVS CCL20 MX1 F3 MMP13 GNB1 SDC4 PLAC8L1 RNF213 LYL1 CCDC186 IFNA2 PFKFB4 PSMB6 RBM43 EVPL SOCS1 CARS1 TRIM16 C1QL2 IFITM5 LGALS9B RNF114 HP MMP3 SCAND3 CH25H CFLAR PARP9 PMP2 TYSND1 MALT1 BANF1 CEBPB MFAP4 PSMB7 IL21R IFIH1 NMI CLDN7 FAM133B LYZ GAS6 ZG16 HDHD5 PARP15 CD248 CLEC4F TNFAIP2 IRF1 CD40 IRF7 CD274 ETV6 IL12RB2 MR1 GADD45B RNF19A HERC5 LIFR TRAFD1 TDO2 GTF3A ZC3H12C PIM3 CMPK2 PSMA6 STAT3 GATD3 MYCBP C6 DCK CD200 CSF3R TMEM179B CDCA7 ZC3HAV1 GJA3 IL1R2 HPR RSAD2 IL34 IL7R IRF8 RTL1 SERINC1 IRF3 CD9 TRIM69 CLEC4E USP4 IFI35 IL2RG SDS TMEM106B CD69 FOS NCF1 GPX2 ATG9A H1-1 IFI44 DNAJB11 TACC3 LECT2 BCL3 SSC5D TRIM47 LIMA1 CD83 AAAS UBC CXCL2 ITLN2 SAA2 ZBED5 HIPK2 FRK PPHLN1 LINGO3 TMEM140 PLIN2 PLAUR PARG CASP1 SLC39A1 ZFP36L1 COL1A1 UCHL5 JUNB FADS2 PCF11 IFIT5 PRF1 CLEC17A HELZ2 DRAM1 IRF5 ELOVL5 MRC2 FCGR1A RIPK2 NOS3 SCN4A THEM6 MRC1 EIF4G3 TSPAN1 CLEC4M NCAN PSME2 SPCS3 IL1B TNXB TRIM25 CCL19 GBP3 RTP3 SRI CXCL11 HOXC13 MEFV UTP25 SAT1 URGCP STEAP4 LY75-CD302 ITGB1 PYCARD B2M B3GNT9 FAM167A TH TSPAN3 NFKB2 LEAP2 TIPARP SMARCAD1 NFKBIA USP18 TSPAN8 ATP6V0A1 MLKL HTR3A PGA5 UBE2D2 IFIT1 IRF2 HAMP NFE2L1 CXCL10 SOCS3 GGA3 ERN1 GIMAP7 LMO2 TIFA MDH1 RPL36 NUB1 PGBD4 LGALS9 NTNG1 CTSB IL10RB PARP12 LALBA STAT1 MMP9 NAMPT JAML MTFP1 ATF3 TNFRSF1A IFI44L HERC4 HPSE2 LGALS9C NOS2 C7 IER2 ARRDC2
Column: srep15458-s2.xls-FF_stage_-_VHSV_vs_Control-Unnamed_6
Caption: Supplementary Information

Genes (234): UTP25 HAMP NMI PCF11 GPX2 MDH1 HIPK2 ETV6 TDO2 ITGB1 GGA3 UCHL5 SCN4A IFIH1 TRAFD1 IFI44 CTSB MYCBP IRF8 NUB1 CASP1 CH25H NFKB2 IL1B TAPBP ARRDC2 PFKFB4 BANF1 PARP12 GADD45B NOS2 NAMPT LECT2 HSPA8 RTL1 TNF HLA-B IL1R2 LYZ GTF3A TNXB C1QL2 FADS2 CD40 TSPAN3 TIPARP MX1 FCGR1A C7 SDS TSPAN1 LINGO3 RNF213 CCL20 DHX58 B2M TIFA MRC2 CDCA7 CCL14 GAS6 CD200 RBM43 IFI35 IRF1 RNF114 NCF1 STEAP4 LIFR NTNG1 HDHD5 CLEC4E PGBD4 PPHLN1 TSPAN8 EVPL SLC39A1 IRF5 CXCL10 C6 DRAM1 CCDC186 USP18 ATF3 RPL36 MOG JUNB HPR GBP3 UBC HP PIM3 TACC3 BCL3 PSME2 SAA2 SSC5D MFAP4 SOD2 URGCP ZC3H12C CD9 IFI44L NCAN SERINC1 NOS3 TH TYSND1 SAT1 LYL1 FOS MRC1 TAP2 PARG LEAP2 AAAS COL1A1 TMEM140 CD248 IL7R SMARCAD1 CXCL2 FRK MLKL CCL19 LGALS9C PMP2 IL21R CLDN7 PSMB7 MEFV HLA-C RNF19A CLEC4F IRF2 PGA5 TRIM47 MALT1 CEBPB PYCARD CCL4L2 MMP9 MTFP1 CD83 ATG9A TNFAIP2 ATP6V0A1 LGALS9B ELOVL5 MMP3 LGALS9 GNB1 IL10RB USP4 IFITM5 PARP15 SDC4 B3GNT9 CLEC4M ZBED5 TNFRSF1A IFIT5 RTP3 IL34 CSF3R STAT1 MR1 PSMB8 IFNA2 PLAUR H1-1 DCK IRF3 TMEM179B PLIN2 ZFP36L1 HOXC13 CXCL11 CMPK2 EIF4G3 CFLAR LALBA RSAD2 GIMAP7 SPCS3 F3 IRF7 HPSE2 DNAJB11 GJA3 PSMB9 CARS1 HERC5 SRI RIPK2 UBE2D2 CD274 LMO2 GATD3 SOCS3 CLEC17A ERN1 IL12RB2 SCAND3 TMEM106B PSMB6 JAML IER2 HTR3A CD69 LIMA1 NFKBIA MMP13 FAM133B SOCS1 FAM167A TRIM16 NFE2L1 PARP9 IFIT1 ZC3HAV1 PSMA6 THEM6 STAT3 TRIM69 ITLN2 ZG16 LY75-CD302 MAVS TRIM25 PLAC8L1 PRF1 HERC4 IL2RG
Column: srep15458-s2.xls-FF_stage_-_VHSV_vs_Control-Unnamed_7
Caption: Supplementary Information

Genes (257): IFIT1 HPSE2 SRI LYL1 CD200 BCL3 ZC3HAV1 CLEC4F MTFP1 LGALS9 UTP25 CLEC4M MFAP4 ITLN2 CXCL2 C1QL2 SCN4A COLEC12 ERN1 PARP9 FCGR1A HAMP ARRDC2 TAPBP CAMP SDS CD248 TNFRSF6B STEAP4 CD274 TNXB DMBT1 RTL1 ZFP36L1 CD209 GJA3 SAT1 ATP6V0A1 RPL36 DCK NAMPT PLIN2 SDC4 SOCS1 TRIM25 SAA2 HLA-C NOS2 CCDC186 F3 THEM6 FAM133B UCHL5 ATF3 IFIH1 TMEM179B IFI35 GBP3 CD40 PSME2 ETV6 TYSND1 MEFV UBC LIFR TNFAIP2 SOCS3 TSPAN3 PSMB7 SCAND3 LYZ CEBPB IL1R2 ITGB1 PYCARD IL34 PPP1R15B FOS CH25H HOXC13 LY75-CD302 DNAJB11 BANF1 GAS6 IL10RB PSG8 IRF7 PMP2 GPX2 IFIT5 NFE2L1 PML IRF8 NFKB2 FADS2 CCL19 PSMB6 MGAT1 URGCP PCF11 MOG TNFRSF1A SLC39A1 TRIM69 ATG9A GNRH1 TRIM47 NOS3 SPCS3 CD9 TH RNF213 PFKFB4 PSMB8 HDHD5 C6 MRC1 LIMA1 IRF4 DRAM1 CASP1 IFI44 LECT2 CLEC4E C7 H1-1 LINGO3 FAM167A HSPA8 PSMB9 MLKL RNF114 B2M SSC5D ZBED5 CXCL11 TIPARP TMEM140 IRF2 CSF2RB CMPK2 PLAC8L1 LGALS9C CCL3L3 GTF3A NCF1 JUNB MYCBP SOD2 LALBA PRF1 USP4 PARP12 IL1B PPL GADD45B EIF4G3 CLDN7 MOV10 RIPK2 NMI AAAS MALT1 STAT1 EVPL CDCA7 TRIM16 ZC3H12C CXCL10 MAVS TACC3 TNF SMARCAD1 NTNG1 PPHLN1 CCL4L2 PIM3 GIMAP7 HERC4 CSF3R ELOVL5 NCAN UBE2D2 TAP2 PGA5 MMP13 IFNA2 IRF3 IFI27 PLAUR IL12RB2 RNF19A CFLAR USP18 CTSB HP IL21R MR1 CD83 LMO2 IRF1 ZG16 CARS1 MDH1 PARG PARP14 STXBP2 RSAD2 IL7R IER2 RTP3 PGBD4 HELZ2 TMEM106B TIFA GNB1 TRAFD1 CD69 MMP3 STAT3 LGALS9B SERINC1 RBM43 HERC5 CCL20 SAMD9L GATD3 IRF5 JAML B3GNT9 LGALS3BP IFI44L PARP15 CLEC17A TSPAN8 FRK MX1 IFITM5 PSMA6 HTR3A HPR ASTE1 MRC2 COL1A1 GBP1 NUB1 HIPK2 MMP9 GGA3 IL2RG TSPAN1 NFKBIA LEAP2 HLA-B DHX58 CCL14 TDO2
Column: srep15458-s2.xls-FF_stage_-_VHSV_vs_Control-Unnamed_15
Caption: Supplementary Information

Genes (503): DDX5 TMEM35A DDHD2 KRTAP9-1 LMO2 TRIM16 CCL20 IRF3 PYCARD BTN2A1 TBL3 UBA1 LECT2 PARG CYLD CFLAR SSC5D INSIG2 DHDH PGAM5 PPA1 CYBA FXN ABCF3 GCM2 TUBA1A SCD SRI IFIT5 TSHB CTSS IFNA1 IL1RAPL1 GPX2 IRF8 KRT17 TMEM138 TYSND1 ZHX1 GBP1 HPD MTFMT LGALS9C DNAJC3 CD83 UBE2D2 STAT5B ZFYVE9 HAUS7 TTK MUL1 CD274 PSMD13 GGH HAMP RBM4 CD69 NCAN MYCBP STX2 C6 UCHL5 F3 ATP5PB ALCAM RPS13 IFI44 MR1 IFNA2 CXCR4 B3GNT9 GNB5 UVRAG CD40 EPDR1 TUT4 ADPRH HOXB3 TMPRSS15 MIMS1 RNF144A GCSH AADAC ACOT7 MYL7 PAPSS2 SYNGR2 CMTR1 STXBP3 TLR7 IFIT1 STAT3 DTNBP1 SARNP SERPINE1 CYTIP TMEM179B FBXW11 CDA PFKFB4 CEP250 IRF2 NHERF1 CASP8 NAMPT SERINC1 ZC3H12C CXCL11 MDH1 VRK2 MRC1 GADD45G EVPL ETS2 CD200 FCGR1A PARP12 COIL TIPARP COMTD1 TXNL4B ZFP36L2 ARRDC2 ITLN2 ANGPTL4 ACTR2 IFT43 PCGF1 UTP4 RTL1 HOXD3 SLC35A3 RBM24 OAT HNRNPUL1 UBXN6 GJA1 GGA3 TDO2 NFKBIA SPAG16 PGLYRP2 HELZ2 SLC39A1 KMO ZDHHC13 MAVS TSC22D1 CD248 CASP1 PGA5 TRIM63 LIPH EPX ZFP2 HSP90AA1 PSMB6 RIPK2 SCIN PARP9 BCDIN3D PAICS PPP2R1A CHORDC1 HTR3A NARS1 MYD88 VPS4B ZNFX1 ORC3 SCAND3 PCF11 PSME2 CCL19 MGST1 IRX3 IGFBP1 PRSS57 STAB2 DUS2 GATD3 BANF1 SDS HSD17B4 GNB1 PSMF1 DRAM1 GADD45B TNNT3 FIBIN KRT16 HPR MAX METTL6 LUZP4 RTP3 AP2S1 TLR3 HSPA8 RHOQ HRAS FAM133B SERPINH1 IFIH1 HDDC2 IFNAR1 RGS5 ARF6 NDUFA8 DTX3 ZC3HAV1 EMC9 CEBPB PRPF39 SPCS3 TRIM29 KRT19 TNXB GRK5 MISP HDDC3 TP63 ZFP36L1 PLBD1 AAAS DUS3L LGALS9 USP25 NOS2 CDT1 SCN4A UBE2E1 CMPK2 JAML SLC10A3 TXNRD1 UBE2L3 DCK ELOVL5 ANXA9 CCDC77 HSP90AB1 NOS3 PARP15 USP18 RNF31 NDUFAF5 TSPAN3 TXN CLEC4E DNTTIP2 MMD STEAP4 IRF7 RNF114 DPAGT1 TRIM47 CARS1 SOCS1 USP4 JUNB ATP5PF LINGO3 URGCP ITGAM QPCT TMEM140 IFITM3 NFKB2 RARS1 PPHLN1 OLFM1 IFI35 RSAD2 ERLEC1 STMN4 UCKL1 CYP1A1 UBB KIF4B TH NUB1 IL2RG C1QL2 HBB CASP3 POT1 ZBED8 HES1 DNAJB11 LYL1 NIPSNAP1 TEK RPL26 B2M KRTCAP3 MCM10 HDHD5 PLSCR1 KRAS DNAJC7 TNIP1 SYT9 AFF3 GNA13 CLDN10 PRF1 GIMAP7 HS3ST1 MYOD1 CSF3R ACBD3 ARL8A MPDU1 DTX3L PIM1 ENDOD1 NUP88 IER2 CP PLAC8L1 KIFBP CHST14 SAP30BP ZFAND5 GINS1 NEK1 ODC1 ZNF184 BUB1 FADS2 SPOUT1 BCL3 MMP3 ATG9A PORCN ESF1 GLTP OARD1 TACC3 ST3GAL4 HERC4 ATP6V0A1 SPATA2 IL7R LGALS8 LY75-CD302 ATP1B3 ERN1 TRIM14 HSPA5 HOXC13 NUDT15 S100A1 CXCL10 STARD10 IFI44L MRC2 HNRNPH1 SPTLC2 LRG1 LIFR MLKL TNFRSF1A HLA-A SDC4 DLX3 TAPBPL RANBP2 ZNF710 IL21R HPS3 GTF2B ATAD1 PREP LGALS9B PSMA6 UBC CASR APOA4 GAREM1 E2F4 ITM2C POGLUT2 TRIM69 COL10A1 OXT HP KIFC3 LYG2 CARD18 PGBD4 CST1 CMKLR1 CLEC4M SLC37A3 PLAUR PXDN IRF5 CDKN3 MPZL3 FTH1 SAA2 GUK1 FAM167A RNF213 FAM174C IRF1 MEPCE CH25H ENTPD2 SH3GL2 GTPBP8 HPS5 TSPAN8 GAS6 ZBED5 SLC6A8 HIPK2 NUP93 TRIM65 TAT TLK1 VCAM1 C3 HAO2 CTSB NFE2L1 ECT2 GALK1 NMI VWCE GINS3 NUPR1 IL12A CD9 CNN2 C7 ACE MEFV PMP22 C5orf15 RBM43 TNFAIP2 HNRNPAB SUGT1 ATP1A2 GSTP1 CUL1 LSM14A SYNCRIP EIF4G3 CCDC186 STAT1 CLEC4F PDIA6 RNF19A CMTM7 SOCS3 USP47 PLIN2 USP15 ATF3 MX1 MTFP1 CFAP298-TCP10L PSMB7 NT5C1A GON4L PERM1 HERC5 FGF2 CDC23 TMEM106B MUC2 MORN3 NUP85 ITGB1 MFAP4 GBP3 RALB NR2F2 PPARD TRAFD1 GTF3A C9orf72 FRK TRIM25 PIM3 PENK MTREX FOXA2 MAPRE2 EPS8L3 IFITM5 HES5 SBNO1 ZC3H7B CDC42 LRRC1 SCRN3 RHOF HELLS
Column: srep15458-s2.xls-3Weeks_stage_-_VHSV_vs_Control-Unnamed_6
Caption: Supplementary Information

Genes (517): RANBP2 CYLD NOS3 PREP PLSCR1 MLKL PMP22 SPAG16 FBXW11 IL12A PARP15 CHST14 LINGO3 PSMD13 GGA3 POGLUT2 HTR3A COMTD1 TSPAN8 MUC2 HAMP ZFP2 PCGF1 IFNA2 MRC2 NFE2L1 EIF4G3 TNFRSF1A TH HSPA8 IRF2 GALK1 NHERF1 PLAC8L1 CEBPB GBP1 MAX CMTR1 MYL7 FAM174C IFI35 TRIM16 AP2S1 GSTP1 GINS1 TNNT3 COIL ORC3 TIPARP EPX UTP4 RTP3 MDH1 UBC STEAP4 USP4 BCDIN3D MORN3 ODC1 VWCE GAREM1 HOXB3 PSMF1 DHDH TSHB CP SLC35A3 PSMB7 ELOVL5 CH25H GOLGA6L1 FXN STMN4 HRAS ETS2 MX1 LMO2 MMD KIFBP IFITM5 UCKL1 RPS13 TLK1 PGA5 MIMS1 SYT9 NUDT15 GADD45B TNFAIP2 CCDC186 ENDOD1 FOXA2 GJA1 PRPF39 LIPH PFKFB4 STAT1 ENTPD2 GATD3 AFF3 CMPK2 TMEM35A SUGT1 MRC1 SDC4 TTK TLR7 HLA-A PGBD4 SPTLC2 ATP1A2 IFNA1 DNAJB11 SDS UBXN6 CDC23 CD9 ITGB1 TUBA1A GPX2 DUS2 IRF8 HERC5 TMEM179B GINS3 RTL1 BRD2 EMC9 TACC3 ADPRH EPDR1 ZFP36L1 ZFAND5 PLIN2 NAMPT LGALS9 SAA2 KRTCAP3 ZC3HAV1 CD274 TP63 B3GNT9 ZNF710 CYP1A1 KRT16 PRF1 SCAND3 BCL3 ZHX1 CD69 CD248 TAT UBE2L3 CDC42 SLC39A1 FAM167A VPS4B HAUS7 HES5 EPS8L3 FRK AAAS SYNGR2 C3 SBNO1 IFI44L CTSB TUT4 IFNAR1 PPARD IFITM3 NR2F2 FAM133B DNAJC3 FCGR1A TBL3 TNIP1 INSIG2 ACTR2 ECT2 TSC22D1 GTPBP8 PSMB6 STARD10 NEK1 RPL26 OLFM1 VCAM1 URGCP DPAGT1 UBA1 MEPCE PDIA6 EVPL MR1 KRT19 DLX3 PERM1 TUBB CST1 CD83 CEP250 S100A1 FIBIN PARP9 ATP5PF SCIN C5orf15 DUS3L LRRC1 TAP2 GLTP CARD18 PAICS ZFYVE9 GADD45G LIFR TRIM69 HPD TMEM138 TMEM106B MTFP1 UCHL5 DNTTIP2 C1QL2 GRK5 HSPA5 IRF7 APOA4 IER2 TYSND1 PYCARD PPP4R3B ERLEC1 PRSS57 E2F4 GNB1 RNF144A ARL8A OARD1 MEFV NUP85 ACE IGFBP1 HLA-C PARP12 CCDC77 SLC10A3 PGLYRP2 PLAUR RARS1 SOCS1 IFI44 ATG9A NDUFAF5 CCL19 SPATA2 ARRDC2 NUPR1 RBM4 CASP3 ZBED5 NUP88 MCM10 HAO2 FTH1 POT1 UBE2E1 GTF2B ANGPTL4 ZFP36L2 HDHD5 DHX58 BANF1 GNA13 DTX3 SLC44A4 HSD17B4 DTNBP1 DRAM1 CXCL10 PSMB8 TNXB ZBED8 TMPRSS15 RBM43 HDDC3 SAP30BP IL21R ZC3H7B KRTAP9-1 IRF3 IFT43 ST3GAL4 RNF213 FGF2 PIM3 HERC4 TRIM29 UBE2D2 ANXA9 STAT3 CYBA ACOT7 FADS2 ATF3 ZNF184 TMEM140 STXBP3 IL7R RIPK2 C7 PSMB9 TXNRD1 HNRNPH1 NARS1 VRK2 LGALS9C PGAM5 C9orf72 GTF3A ATAD1 JAML NDUFA8 LY75-CD302 DDX5 HPS5 IL2RG SOD2 CASP8 ACBD3 NT5C1A GUK1 RBM24 MYCBP MPDU1 SRI UBB GGH SPCS3 ITM2C BTN2A1 STAT5B CD40 GBP3 DTX3L TRIM14 ATP1B3 USP25 GCSH CASP1 RGS5 TEK CARS1 IRF1 CASR CCL14 SCRN3 SARNP RSAD2 RALB IFIH1 HNRNPAB STAB2 MYOD1 TAPBP PIM1 SLC6A8 PCF11 NIPSNAP1 CFLAR STX2 NOS2 LGALS9B SERPINE1 CDA ERN1 LECT2 RNF31 SCN4A PLBD1 ATP6V0A1 PAPSS2 CMKLR1 HBB PSMA6 ATP5PB NFKBIA SOCS3 LSM14A USP18 ZNFX1 METTL6 RNF19A LYL1 USP15 GNB5 HDDC2 MTREX TRIM65 MISP MMP3 DDHD2 SCD IFIT5 MYD88 NCAN KIFC3 RHOF HPS3 NFKB2 CLEC4F HPR TRIM27 ITGAM HOXC13 CLEC4M SH3GL2 LUZP4 C6 KIF4B ALCAM GCM2 KRT17 CUL1 NMI DNAJC7 TRIM63 PPP2R1A SLC37A3 TLR3 TXNL4B MTFMT SSC5D HES1 HS3ST1 PSME2 TDO2 KMO HELLS HSP90AB1 CXCR4 NUP93 CNN2 MUL1 LGALS8 CXCL11 SPOUT1 CCL20 IRF5 TSPAN3 MAVS COL10A1 ITLN2 CHORDC1 ZC3H12C UVRAG SERPINH1 IL1RAPL1 CMTM7 TRIM47 CLEC4E CLDN10 ESF1 IFIT1 ABCF3 F3 CD200 DCK BUB1 LRG1 RHOQ HLA-B MPZL3 USP47 TRAFD1 PENK OAT KRAS JUNB OXT SYNCRIP CNP PORCN ARF6 TRIM25 MFAP4 HP CYTIP PARG HIPK2 MGST1 HOXD3 CDKN3 B2M CDT1 PPA1 TXN QPCT HNRNPUL1 GON4L GAS6 NUB1 AADAC PXDN PPHLN1 LYG2 ZDHHC13 CTSS GIMAP7 IRX3 HSP90AA1 TAPBPL SERINC1 RNF114 CSF3R MAPRE2
Column: srep15458-s2.xls-3Weeks_stage_-_VHSV_vs_Control-Unnamed_7
Caption: Supplementary Information

Genes (566): LGALS3BP HOXD3 CDA ITGB1 MUC2 MIMS1 C3 EPS8L3 HLA-C LRG1 UBE2L3 CSF3R TNFRSF6B RBM4 GAREM1 CARD18 HSP90AB1 CTSS GCM2 LINGO3 ENDOD1 STMN4 TMEM179B DNMT1 PPP4R3B PORCN CD209 NDUFAF5 HIP1R COLEC12 NARS1 CLDN10 TRIM14 GCSH CST1 NCAN B3GNT9 KIFC3 TNFRSF1A CD40 GNA13 GON4L GOLGA6L1 ALDOA ALCAM RBM43 DTNBP1 IFNA1 TYSND1 DHDH TRIM69 SOCS1 EMC9 UHRF1 SCN4A C6 HERC4 S100A1 PENK MTFP1 BANF1 HLA-A TMPRSS15 HNRNPUL1 ASTE1 ACOT7 HS3ST1 DNAJC3 HIPK2 UTP4 ZFAND5 LUZP4 SLC10A3 ACBD3 UCHL5 LGALS8 CNN2 IL1RAPL1 LYG2 TAP2 TRIM27 E2F4 CASR NEK1 TACC3 SOD2 FTH1 ANGPTL4 TEK GNB5 CCL20 SYT9 HBB POGLUT2 IL10RB F3 GUK1 TNIP1 HDDC2 UCKL1 IRF4 KRTAP9-1 DDHD2 HOXC13 BCDIN3D ENTPD2 DDX5 STARD10 GTF2B TRIM47 ETS2 CYP1A1 ATP6V0A1 SLC39A1 LIFR SLC6A8 PIM3 SAA2 RPS13 MFAP4 ZFP36L2 TIPARP JAML C9orf72 MTREX HELZ2 TTK CHST14 NMI IFI44L MCM10 PGLYRP2 DCK ANXA9 HOXB3 PCK1 MRC2 LRRC1 PGA5 HDHD5 HPD HTR3A ZFP2 CMPK2 LSM14A IFI27 UBA1 OARD1 GPX2 CDT1 HSPA8 CD200 IFNAR1 FOXL2 URGCP HSPA5 PPHLN1 RSAD2 HDDC3 FOXA2 LPL RNF31 USP4 TSC22D1 KRAS NFE2L1 ESF1 PARG SUGT1 GALK1 MYL7 RARS1 MGST1 IL7R ATG9A IL2RG KRT17 TMEM35A PRF1 PSMA2 FBXW11 DLX3 MISP CMKLR1 MCL1 SERINC1 C5orf15 EPX FADS2 HPS3 HES1 PARP12 DTX3 CASP3 STAB2 C4B ZDHHC13 ERN1 CUL1 ZBED5 LIPH TUBB2A FGF2 AP2S1 MEFV GBP1 ATP1B3 UBE2D2 HELLS MR1 TRAFD1 APOB TRIM63 ACSS1 TH DRAM1 VCAM1 IFNG SCRN3 CXCR4 CEP250 ZNFX1 FUBP1 GBP3 FRK RALB TP63 ARF6 NUB1 CDC42 CLEC4E DPAGT1 HSPA1B TAT IFNA2 PGBD4 GGA3 TLR7 CCL14 NDUFS7 RTL1 PAICS GNRH1 SDC4 ATF3 GNB1 RNF144A STAT1 DNAJB11 CCL4L2 SPAG16 MGAT1 HSP90AA1 PPA1 IL4 GINS1 DHX58 TSHB NHERF1 PLBD1 DUS3L LYZ ATP1A2 JUNB PPL ATAD1 FAM133B PSMA6 SERPINE1 HERC5 UVRAG NR2F2 ZFYVE9 VWCE MDH1 PXDN BLOC1S2 CDC23 MAPRE2 SYNCRIP TLR3 SOCS3 OAT DTX3L PSMB7 CD69 STAT3 BRD2 PSMF1 CXCL11 NT5C1A CSF2RB CXCL2 MUL1 FAM174C IFIT5 POT1 IGFBP1 SPOUT1 MMD PARP14 CFLAR PREP MX1 GADD45B GAS6 TNFAIP2 ZNF710 IL21R TRIM65 MAVS SDS NUP93 USP18 LGALS9B CD274 GRK5 CCL19 IFI44 TXNL4B GJA1 TBL3 UBB SPTLC2 ST3GAL4 MMP9 NAMPT CYLD PSMB9 GINS3 PSMD13 PGAM5 MMP3 PPP2R1A PSMB8 EVPL APOA4 MPDU1 IFT43 ZHX1 PCGF1 PYCARD SYNGR2 HNRNPAB IL5RA KRTCAP3 IRF3 ACTR2 LECT2 CLEC4M NOS3 OXT IFIH1 FAM167A BTN2A1 SH3GL2 RPL26 METTL6 BUB1 PLIN2 PLAUR SSC5D UBE2E1 GADD45G FHL1 FXN RNF213 TAPBP IRF8 ITGAM CEBPB RTP3 CMTR1 CASP8 CASP1 QPCT ZFP36L1 ITM2C AAAS PRPF39 COMTD1 SLC35A3 BCL3 STXBP2 IRF1 HLA-B ADPRH NDUFA8 SARNP GSTP1 FCGR1A IRF5 NUP85 TAPBPL SBNO1 MTFMT HPS5 TRIM25 UBC CD83 CYBA USP15 KRT16 IER2 NIPSNAP1 CD9 ASB14 GIMAP7 DNTTIP2 CH25H IFI35 IFIT1 USP47 HPR STX2 CFAP298 MOV10 NUP88 MYOD1 MLKL CDKN3 CLEC4F STAT5B STXBP3 PPARD TNXB CCDC77 IRF2 CCDC186 ZNF184 HAO2 SPATA2 IL15 STEAP4 VPS4B HNRNPH1 ITLN2 TDO2 KMO PRSS57 GPATCH3 COIL CP ATP5PF LYL1 IFITM3 HAUS7 RBM24 B2M MORN3 ATP5PB CD248 MAX NFKB2 SAMD9L HRAS TRIM16 ODC1 GGH OLFM1 CAMP PARP15 TSPAN3 DUS2 C7 PAPSS2 PFKFB4 PLAC8L1 MPZL3 PMP22 ACE RNF114 ECT2 KRT19 RNF19A SRI LGALS9C C1QL2 SLC37A3 CMTM7 NUPR1 CNP HP USP25 MEPCE TNFRSF11A TUBB TUT4 HSD17B4 ZC3H12C MYD88 GTPBP8 KIF4B IFITM5 TXNRD1 PARP9 EPDR1 NOS2 KIFBP ERLEC1 TRIM29 RIPK2 AADAC SERPINH1 SCIN TMEM138 GLTP CTSB LMO2 PSMB6 TMEM106B UBXN6 PSME2 LGALS9 ARRDC2 ARL8A RHOQ HES5 RHOF ABCF3 SAP30BP CYTIP SLC44A4 DNAJC7 ZC3HAV1 VRK2 HAMP PCF11 COL10A1 NUDT15 ELOVL5 SCD CXCL10 TMEM140 DMBT1 PDIA6 TNNT3 TUBA1A IRF7 SPCS3 AFF3 ZBED8 PERM1 NFKBIA LY75-CD302 TSPAN8 HEPACAM2 CHORDC1 CARS1 SCAND3 TLK1 GATD3 ORC3 GTF3A IRX3 TXN MRC1 ZC3H7B RGS5 EIF4G3 PLSCR1 MYCBP PIM1 FIBIN RANBP2 INSIG2
Column: srep15458-s2.xls-3Weeks_stage_-_VHSV_vs_Control-Unnamed_15
Caption: Supplementary Information

Paper: PMC4614352 (part 2 of 2)
